Gene lists read by software from the paper's tables and supplementary files (Rummagene). Names were converted to human gene symbols, whatever the organism studied; row order is not kept.

Genes (23): EBF1, ELK4, FOXA1, FOXA2, FOXC1, FOXQ1, GABPA, IL6, KLF4, NFIL3, NFKB1, NIT2, NKX3-1, PLAG1, REL, RELA, RUNX1, SOX2, SRF, SRSF2, STAT1, TBXT, TEAD1
Column: pone.0029632.s002.docx-0-Regulatory_element
Caption: and for two of the three eQTL SNPs associated with DACT3 or GNG8 expression (**Table S2**)  Potential cis -acting regulatory elements affected by CLL/SLL-associated SNPs identified by expression quantitative trait loci analysis. Notes: Depicted are CLL/SLL-associated SNPs and SNPs in LD that are significantly linked to differential gene expression (BH<0.20). Highlighted in bold are the SNPs located in evolutionarily conserved regions and the risk allele or the minor allele when the risk allele is not known. a Predicted change in binding score for putative regulatory element relative to the minor allele. b Difference P-value: significance of the change in binding score between the two SNP alleles, calculated by the is-rSNP tool. c Adjusted difference P-value (BH): The Benjamini-Hochberg corrected P-value of the observed change in binding score between the two SNP alleles, calculated by the is-rSNP tool (shown are elements with BH-corrected P<0.05). d Functional significance score calculated by F-SNP tool. e Evolutionarily conserved region based on 100 nucleotides with at least 70% identity, determined using the ECR browser. f If present, prior evidence that the predicted cis-acting regulatory element plays a role in carcinogenesis. g If present, prior evidence that the predicted cis-acting regulatory element is associated with hematologic malignancies. h If present, prior evidence that the predicted cis-acting regulatory element is associated with CLL/SLL. Abbreviations: BH, Benjamini-Hochberg; CLL/SLL, chronic lymphocytic leukemia/small lymphocytic lymphoma; CP, cap site; ECR, evolutionarily conserved region; ESR, exonic splicing regulator; FC, frame shift coding; FS, functional significance; OG, oncogenic; POG, proto-oncogenic; SS, splicing site; TF, transcription factor; TS, tumor suppressive.(DOCX)  Click here for additional data file

Genes (46): ACOXL, AP2S1, AP3B2, ARHGAP35, ATG4B, BCL2L11, BOK, CALM3, CCDC8, CFAP53, CLMP, CPEB1, CXXC1, D2HGDH, DACT3, DUSP22, EMC8, EXOC2, FARP2, FKRP, GAL3ST2, GINS2, GNG8, HDLBP, ING5, IRF4, IRF8, MBD1, MYO5B, NPAS1, PASK, PNMA8A, PRKD2, PTGIR, RAMAC, RPS17, SKA1, SLC16A14, SLC1A5, SP100, SP110, SP140, SP140L, STK25, STRN4, WHAMM
Column: pone.0029632.s001.xlsx-CLL_eQTL_full_results-Unnamed_9
Caption: (pairwise r2≥0.8) to test for their potential to alter gene expression through cis-acting mechanisms (**Table S1**)  CLL/SLL-associated SNPs in relation to gene expression. Notes: Depicted are CLL/SLL-associated SNPs and SNPs in LD (r2≥0.8), which are linked to gene expression. Highlighted in bold are the CLL/SLL-associated SNPs and SNPs in LD, which are significantly linked to differential gene expression (BH<0.20). Abbreviations: BH, Benjamini-Hochberg; Chr Pos, chromosome position.(XLSX)  Click here for additional data file

Paper: PMC3250464
